Paper: PMC7281179
Gene lists read by software from the paper's tables and supplementary files (Rummagene). Names were converted to human gene symbols, whatever the organism studied; row order is not kept.

Column: cancers-12-01245.nxml--Target
Caption: lncRNAs are novel regulators of the mRNA stability of oncogenes or cancer suppressor genes (**Table 3**)  LncRNA control of mRNA and protein stabilityCDKN2A-p16PDCD4MYCHIF1αEZH2YAP
Genes (5): ULK1 ITPR1 SIRT1 ATG12 ATG3
